Source: Rummagene, which extracts columns of genes from supplementary tables. Genes are given as human symbols even where the study used another organism, and not in the table's order.

Genes (881): ABCB1, ABTB2, ACE2, ACOT13, ACOX1, ACOX3, ACTA1, ACTN4, ACYP1, ADAM9, ADM, ADRA2C, AGR3, AHNAK, AHR, AJUBA, AKAP12, AKAP17A, AKR1B10, ALDH8A1, ALKBH6, ALPK3, AMMECR1, ANAPC16, ANKRD29, ANKRD30BL, ANKRD33B, ANXA1, ANXA2, ANXA3, ANXA5, ANXA7, AP1G1, APAF1, APH1B, AQP3, ARFGEF1, ARHGAP29, ARHGAP42, ARHGEF18, ARHGEF5, ARL14, ARL2BP, ARMCX3, ARPC5, ARSD, ASAP1, ATF3, ATF5, ATP1B1, ATP2B1, ATP5PF, ATP6V0E1, ATP8B1, ATP9B, ATXN2L, AVL9, B4GALT5, BACH1, BARX2, BCAS2, BCL10, BCL3, BCO2, BIK, BIRC3, BLVRB, BMF, BMP2, BOK, BRD10, BRK1, BRPF3, BTBD10, C11orf91, C12orf75, C1S, C1orf105, C3orf38, C4BPB, C5orf24, C8orf58, C9orf78, CABLES1, CACNG4, CADM1, CALM3, CALR3, CAP2, CAPN2, CAPZA1, CASP4, CASZ1, CAV2, CAVIN1, CAVIN2, CBR4, CBX6, CCDC107, CCDC120, CCDC148, CCDC80, CCDC88B, CCL26, CCM2, CCN1, CCN2, CCNDBP1, CCNE2, CCNI, CCNJL, CCNK, CCR1, CCRL2, CD59, CDC42BPA, CDH2, CDKN2B, CDR2L, CEBPD, CELSR3, CEMIP2, CFAP68, CGA, CGGBP1, CHCHD1, CHD2, CHD9, CHML, CHMP4C, CHST15, CHTF8, CIDEC, CLDN1, CLDN12, CLDN16, CLDN4, CLIP2, CLPB, CLTB, CNKSR3, CNN2, CNOT2, CNP, COL12A1, COL18A1, COL5A1, COL5A2, COMMD6, COPA, CORO1A, COX5A, CPA2, CPT1A, CPTP, CREB5, CRIM1, CRYBG2, CSF1, CSNK1E, CSRP1, CTNND2, CTSA, CTSB, CTSE, CTSH, CTSO, CTTN, CUEDC1, CXCL1, CXCL10, CXCL16, CXCL2, CXCL3, CXCL5, CXCL6, CXCL8, CXorf38, CYB5R1, CYP19A1, CYP1A1, CYP1B1, DAAM1, DAPK2, DAPK3, DCAF4L2, DCTN2, DCTN4, DDA1, DHRS3, DHRS7B, DIAPH2, DIP2A, DIPK2A, DKK3, DLG3, DNAH14, DNAJB2, DNAJC25, DOCK8, DRD3, DSP, DTNA, DUSP1, DUSP10, DUSP16, DUSP18, DUSP22, DUSP3, DUSP4, DXO, DYNC1I2, DYNLL2, DYRK2, EDN1, EFEMP1, EGLN1, EID3, EIF4A2, ELF3, ELF4, ELOVL7, ELP6, EMC3, ENDOV, ENPP1, EOLA1, EPB41L5, EPPK1, ERAP1, ERBB2, ERP27, ESRRA, ETAA1, ETS2, EXOC7, EXT1, F2RL1, F2RL2, FABP3, FAIM, FAM114A1, FAM131B, FAM174C, FAM177A1, FAM229A, FAM241B, FAM47E, FBLIM1, FBLN5, FBN1, FBXO2, FGD3, FHDC1, FHL2, FILIP1L, FKRP, FLNA, FLNB, FLNC, FLRT3, FMO1, FMOD, FNDC4, FOS, FOXH1, FRMD8, FSTL1, FSTL3, FUNDC2, FXR2, FYB1, FZD5, GAD1, GADD45A, GADD45B, GADD45G, GAL, GALNT10, GCLM, GCNT3, GDA, GDF15, GET4, GGPS1, GINS3, GLDC, GLIPR1, GLIPR2, GLIS1, GLIS3, GLMP, GLRB, GLRX3, GLRX5, GLYATL1, GMNC, GNA12, GNAI2, GNAO1, GNG5, GOLGA5, GPATCH3, GPNMB, GPR107, GPRC5D, GPX2, GRIA1, GSTZ1, H1-6, H3C1, H4C5, H6PD, HAUS3, HBEGF, HDAC7, HDAC9, HDDC2, HEATR5A, HEG1, HIC2, HIF1A, HIVEP2, HRCT1, HS2ST1, HSF2, HSPA2, HSPB8, HYI, IBTK, IDH2, IDNK, IDS, IER3, IFI27L1, IFI27L2, IFITM3, IFNAR2, IGFBP2, IGFBP3, IGFN1, IL13RA1, IL18, IL1RAP, IL23A, IL32, IL9, ILK, INHBE, INO80C, INSR, IRAK2, IRF1, IRGQ, ISG15, ISG20, ITGAV, JADE1, JAG1, JAK1, JMJD4, JUN, JUNB, JUP, KCNJ8, KCNK15, KDM2A, KIF13B, KIF3B, KIF5C, KLC1, KLF10, KLF11, KLF5, KLF6, KLHL24, KLHL27, KLHL5, KLRC3, KRR1, KRT15, KRT23, KRT8, KXD1, LAMA3, LAMB2, LAMC2, LARP6, LATS2, LDHB, LEAP2, LEPROTL1, LIMA1, LIMS2, LMCD1, LMNA, LOXL2, LOXL4, LRRC15, LRRC42, LRRC8A, LTB, LTBP1, LYPD1, LYPD6B, MAFB, MAGEA1, MAGED2, MAP1B, MAP3K1, MAP3K14, MAP3K8, MAP4, MAPK1IP1L, MARCHF2, MARK2, MATN3, MAU2, MBD6, MBNL2, MCU, MCUR1, MEAF6, MED18, MED31, MED9, MGAM, MIB2, MICAL2, MICALL1, MIF4GD, MIGA1, MINDY2, MMD, MMP14, MORC4, MOSPD1, MPPE1, MRPL14, MRPS18C, MRPS33, MS4A18, MSANTD3, MSRB3, MT1E, MT2A, MT4, MTCL1, MTMR1, MTMR10, MTMR11, MTMR3, MVB12B, MXD1, MXD4, MXRA8, MYADM, MYC, MYH9, MYL5, MYL6, MYL9, MYO1C, MYO1E, MYO7A, MYOF, NAA38, NABP2, NAGK, NAPG, NCF2, NCK2, NCS1, NCSTN, NDFIP2, NDRG1, NDUFAF8, NDUFB9, NDUFC1, NDUFC2, NECTIN2, NECTIN3, NES, NEURL3, NEXN, NFE2L1, NFYC, NINJ1, NIPAL3, NKIRAS2, NMB, NME1, NNMT, NPB, NPC2, NPHS2, NPNT, NPR2, NR0B2, NR5A2, NRAS, NRDE2, NRG1, NRL, NRP2, NTRK2, NUAK2, NUDT4B, NUP98, NUTF2, OCLN, OGDH, OLFML2A, OLFML3, OPTN, OR11H6, OR1I1, OR2T1, OSBPL10, OSGIN1, OSMR, OTUB1, P2RX4, P3H2, PALLD, PALMD, PALS1, PARD6B, PARM1, PARP12, PARP14, PARP4, PARP8, PARP9, PARVA, PAWR, PAX3, PCDH17, PCDH7, PCDH9, PCSK5, PDE4DIP, PDE5A, PDGFA, PDGFC, PDGFRB, PDZD11, PEA15, PERP, PGAM5, PGAP6, PHLDA1, PHLDA2, PHTF2, PI3, PI4KB, PICALM, PIEZO1, PIK3AP1, PIK3R2, PKN2, PLAC8, PLEKHM2, PLK2, PLPP1, PLPP6, PLXND1, PMVK, POGLUT3, POLD4, POLR1D, POLR2I, PPARG, PPDPF, PPIC, PPL, PPP1CA, PPP1R12B, PPP2R5E, PRDM4, PRKAG2, PROM1, PROSER2, PRR5, PRRC1, PRSS1, PRSS23, PRXL2C, PSENEN, PSMC4, PSME2, PSTPIP2, PTBP3, PTGER4, PTGES3L, PTPN1, PTPN21, PTPRH, PTPRM, PVR, QKI, QTRT2, RAB10, RAB17, RAB21, RAB31, RAB3B, RAB3D, RAPGEF2, RAPGEF5, RARB, RASD1, RASEF, RBFA, RBM10, RBM15, RBPMS, RECQL, RELB, RELL1, RETREG1, RGCC, RGL1, RGS2, RGS3, RGS6, RHBDF1, RHCE, RHOB, RHOC, RHOD, RHOF, RHPN2, RIC8B, RICTOR, RMC1, RNASE7, RNASEH2C, RNASET2, RND3, RNF141, RNF187, RNF223, RO60, RP2, RPL14, RPL37, RPL41, RPS19, RRAGC, RRAGD, RRAS, RTF1, RTL8C, RUSC2, S100A11, S100A13, S100A2, S100A3, S100A4, S100A6, S100P, SAA2, SAMD4A, SAMD8, SAMHD1, SCAND1, SCN9A, SCNN1A, SCRN1, SDC4, SEC23B, SEL1L3, SELENOK, SELENOM, SELENOS, SEMA3B, SEMA7A, SERPINB6, SERPINE1, SERPINE2, SERTAD1, SETD7, SF3B2, SGMS1, SH3BGR, SH3TC2, SHC1, SHC2, SIKE1, SIRAL2, SIRT4, SKAP2, SLC12A4, SLC16A14, SLC20A2, SLC2A6, SLC2A8, SLC30A1, SLC35A4, SLC35D1, SLC35D2, SLC37A1, SLC44A2, SLC49A4, SLC4A4, SLC66A1, SLC7A6, SLC7A7, SLIT2, SLPI, SMAD7, SMIM10, SMIM13, SMOX, SMPD1, SMURF1, SNAP29, SNAPC3, SNORC, SNX24, SOCS2, SOCS3, SOCS4, SOD2, SOD3, SORBS1, SOX6, SPATA20, SPATA33, SPATS2L, SPNS1, SPP1, SPSB1, SPTSSB, SQSTM1, SRGAP1, SRP19, SRSF7, ST3GAL1, STAP2, STAT1, STAT2, STAT4, STIMATE, STK40, STOML1, STX11, STX3, SUCO, SULT1C4, SUSD4, SYBU, SYNPO, SYTL2, SYTL5, SYVN1, TAC3, TACC2, TAFA5, TAGLN, TAOK1, TAPBP, TBC1D10A, TBX22, TBX3, TCIM, TCN1, TEAD1, TEAD4, TENT5A, TESK1, TFF1, TFF2, TFPI2, TGFBI, TGFBR2, TGIF1, THBS1, THSD7A, TIGD2, TIMM17B, TIMP4, TJP1, TM4SF5, TMEM114, TMEM140, TMEM14C, TMEM179B, TMEM185A, TMEM54, TMEM87B, TMPPE, TMPRSS7, TMSB4X, TNFAIP2, TNFAIP3, TNFRSF10B, TNFRSF13B, TNFRSF19, TNFRSF9, TNIP1, TNS1, TNS3, TOM1L2, TOMM40L, TOMM7, TP53INP1, TPM1, TPM2, TPRA1, TRAF3, TRAPPC14, TRIM24, TRIM31, TRIM8, TRMO, TRMT11, TRNP1, TSACC, TSPAN10, TTC39A, TTC39C, TTYH3, TUBA1A, TUBA4A, TXNRD2, UACA, UBAP2L, UBD, UBE2L3, UBL3, UBQLN4, UBTD1, UFD1, UGT1A1, UQCC5, UQCRQ, USB1, USP40, VAMP5, VAMP8, VAT1, VCL, VEPH1, VIL1, VIRMA, VNN2, VPS13D, VPS26B, VPS4B, WAPL, WBP1L, WBP2, WDR26, WIPI2, WNT11, WSB2, WWC1, WWTR1, YBEY, YIPF5, YPEL5, ZBTB20, ZC3H12A, ZC3H12D, ZDHHC14, ZDHHC5, ZDHHC7, ZEB2, ZFP36L1, ZNF367, ZNF407, ZNF544, ZNF548, ZNF562, ZNF579, ZNF608, ZNF655, ZSWIM8, ZYG11B
Column: Table_1.xls-Diff_Data_Cvs_WT_UP-Annotation
Caption: bio-metabolic pathway and cholesterol synthesis, including SREBP1, SCD5, and ELOVL6 ( Figure 1A ; **Table S2**)  Description of genes associated with lipid metabolism in Figure 1A   Click here for additional data file

Genes (809): ABCB1, ABTB2, ACE2, ACKR2, ACOT13, ACOX3, ACTA1, ACYP1, ADAM9, ADM, ADRA2C, AGR3, AHNAK, AHR, AJUBA, AKAP12, AKAP17A, AKR1B10, ALDH8A1, ALKBH6, ALPK3, AMMECR1, ANKRD29, ANXA1, ANXA2, ANXA3, ANXA5, ANXA7, AP1G1, APAF1, APH1B, AQP3, ARFGEF1, ARHGAP29, ARHGEF18, ARHGEF28, ARHGEF5, ARL14, ARL2BP, ARPC5, ARSD, ASAP1, ATF3, ATF5, ATL3, ATP1B1, ATP2B1, ATP5PF, ATP6V0E1, ATP8B1, ATP9B, ATXN2L, B4GALT5, BACH1, BARX2, BCAS2, BCL3, BCO2, BIK, BIRC3, BLVRB, BMF, BMP2, BOK, BRD10, BRK1, BRPF3, BTBD10, C12orf75, C1orf105, C3orf38, C4BPB, C5orf24, C8orf58, C9orf78, CABLES1, CACNG4, CADM1, CALM3, CALR3, CAP2, CAPN2, CAPZA1, CASP4, CASZ1, CAV2, CAVIN1, CAVIN2, CBR4, CBX6, CCDC107, CCDC120, CCDC148, CCDC80, CCDC88B, CCM2, CCN1, CCN2, CCNDBP1, CCNE2, CCNI, CCNJL, CCR1, CCRL2, CDC42BPA, CDH2, CDR2L, CEBPD, CELSR3, CEMIP2, CGA, CGGBP1, CHCHD1, CHD2, CHD9, CHML, CHMP3, CHMP4C, CHP1, CHST15, CHTF8, CIDEC, CLDN1, CLDN12, CLDN16, CLPB, CLTB, CNKSR3, CNN2, CNOT2, COL12A1, COL18A1, COL5A2, COMMD4, COMMD6, COPA, CORO1A, COX5A, CPA2, CPT1A, CPTP, CREB5, CRYBG2, CSF1, CSNK1E, CSRP1, CTNND2, CTSA, CTSB, CTSH, CTTN, CUEDC1, CXCL1, CXCL10, CXCL16, CXCL2, CXCL3, CXCL5, CXCL6, CXCL8, CYB5R1, CYP19A1, CYP1A1, CYP1B1, DAAM1, DAPK2, DAPK3, DCAF4L2, DCTN2, DCTN4, DHRS3, DHRS7B, DIAPH2, DIP2A, DIPK2A, DKK3, DLG3, DNAH14, DNAJB2, DNAJC25, DOCK8, DRD3, DSP, DTNA, DUSP1, DUSP10, DUSP18, DUSP22, DUSP3, DUSP4, DYNC1I2, EDN1, EFEMP1, EID3, EIF4A2, ELF3, ELF4, ELOVL7, ELP6, ENDOV, ENPP1, ERAP1, ERBB2, ERP27, ESRRA, ETAA1, ETS2, EXOC7, EXT1, F2RL1, F2RL2, FABP3, FAIM, FAM114A1, FAM131B, FAM177A1, FAM229A, FAM241B, FAM47E, FBLIM1, FBLN5, FBN1, FBXO2, FBXW4, FGD3, FHDC1, FHL2, FILIP1L, FKRP, FLNB, FLNC, FLRT3, FMO1, FMOD, FNDC4, FOS, FOSL2, FOXH1, FRMD8, FSTL3, FXR2, FYB1, FZD5, GAD1, GADD45A, GADD45B, GADD45G, GAL, GALNT10, GARS1, GCNT3, GDA, GDF15, GGPS1, GINS3, GLDC, GLIPR2, GLIS1, GLIS3, GLMP, GLRB, GLRX3, GLRX5, GLYATL1, GNA12, GNAO1, GNG5, GOLGA5, GPATCH3, GPNMB, GPRC5D, GPX2, GRIA1, GSTZ1, H1-6, H6PD, HAUS3, HBEGF, HDAC7, HDAC9, HDDC2, HEATR5A, HEG1, HIC2, HIF1A, HIVEP2, HRCT1, HS2ST1, HSF2, HSPA2, HSPA6, HSPB8, HYI, IBTK, IDH2, IDNK, IFI27L1, IFI27L2, IFITM3, IFNAR2, IGFBP2, IGFBP3, IGFN1, IL13RA1, IL18, IL1RAP, IL23A, IL32, IL9, ILK, INHBE, INO80C, INSR, IRAK2, IRF1, ISG15, ISG20, ITGAV, ITGB6, JADE1, JAG1, JAK1, JMJD4, JUN, JUNB, KAT14, KCNJ8, KCNK15, KDM2A, KIF13B, KIF3B, KLF10, KLF11, KLF5, KLHL24, KLHL27, KLHL5, KRR1, KRT15, KRT18, KRT8, KXD1, LAMA3, LAMB2, LAMC2, LARP6, LATS2, LDHB, LEAP2, LEPROTL1, LIMA1, LIMS2, LINS1, LMCD1, LMNA, LOXL2, LOXL4, LRRC15, LRRC42, LRRC8A, LTBP1, LYPD1, LYPD6B, MAFB, MAGED2, MAP1B, MAP2K2, MAP3K1, MAP3K8, MAP4, MAPK1IP1L, MARCHF2, MARK2, MATN3, MAU2, MBD6, MBNL2, MCU, MCUR1, MEAF6, MED18, MED31, MED9, MIB2, MICAL2, MICALL1, MIF4GD, MIGA1, MINDY2, MMD, MMP14, MMP23B, MORC4, MOSPD1, MPPE1, MRPL14, MRPS18C, MRPS33, MS4A18, MSANTD3, MSRB3, MT1E, MT1M, MT2A, MT4, MTCL1, MTMR10, MTMR3, MVB12B, MXD1, MXD4, MXRA8, MYADM, MYC, MYH9, MYL5, MYL6, MYL9, MYO1C, MYOF, NAA38, NABP2, NAGK, NAPG, NCF2, NCK2, NCSTN, NDFIP2, NDRG1, NDUFAF8, NDUFB9, NDUFC1, NDUFC2, NECTIN2, NECTIN3, NES, NEXN, NFE2L1, NFYC, NINJ1, NIPAL3, NMB, NME1, NNMT, NPB, NPC2, NPHS2, NPNT, NPR2, NR0B2, NR5A2, NRDE2, NRG1, NRL, NRP2, NTRK2, NUAK2, NUDT4, NUP98, NUTF2, OCLN, OGDH, OLFML2A, OLFML3, OPTN, OR11H6, OR1I1, OR2T1, OSGIN1, OSMR, OTUB1, P2RX4, P3H2, PALLD, PALMD, PALS1, PARD6B, PARM1, PARP12, PARP14, PARP4, PARP8, PARP9, PARVA, PAWR, PAX3, PCDH17, PCDH7, PCDH9, PCSK5, PDCL3, PDE4DIP, PDE5A, PDGFA, PDGFC, PDGFRB, PDZD11, PEA15, PERP, PGAM5, PGAP6, PHLDA1, PHLDA2, PHTF2, PI3, PI4KB, PICALM, PIEZO1, PIK3AP1, PIK3R2, PKN2, PLAAT3, PLAC8, PLEKHM2, PLK2, PLPP1, PLPP6, PLXND1, PMS2, PMVK, POGLUT3, POLD4, POLR1D, POLR2I, PPARG, PPDPF, PPIC, PPL, PPP1CA, PPP1R12B, PRDM4, PRKAG2, PROM1, PROSER2, PRR36, PRR5, PRRC1, PRSS23, PSENEN, PSMC4, PSME2, PSTPIP2, PTBP3, PTGER4, PTGES3L, PTPN1, PTPN21, PTPRH, PTPRM, PVR, QKI, QTRT2, RAB10, RAB17, RAB31, RAPGEF2, RAPGEF5, RARB, RASD1, RBFA, RBM10, RBM15, RBPMS, RECQL, RELB, RETREG1, RGCC, RGL1, RGS2, RGS3, RGS6, RHBDF1, RHOB, RHOC, RHOD, RHOF, RHPN2, RIC8B, RICTOR, RMC1, RNASE7, RNASEH2C, RNASET2, RND3, RNF141, RNF187, RNF223, RO60, RP2, RPL14, RPL21, RPL37, RPL41, RRAGC, RRAS, RSF1, RTF1, RTL8C, RUSC2, S100A11, S100A13, S100A2, S100A3, S100A4, S100A6, S100P, SAA2, SAA4, SAMD4A, SAMD8, SCAND1, SCN9A, SCNN1A, SCRN1, SDC4, SDCBP2, SEC23B, SEL1L3, SELENOK, SELENOM, SELENOS, SEMA7A, SERPINB6, SERPINE1, SERPINE2, SERTAD1, SETD7, SF3B2, SGMS1, SH3BGR, SHC1, SIKE1, SIRAL2, SIRT4, SKAP2, SLC12A4, SLC16A14, SLC20A2, SLC2A8, SLC35A4, SLC35D1, SLC35D2, SLC37A1, SLC44A2, SLC49A4, SLC4A4, SLC66A1, SLC7A7, SLIT2, SLPI, SMAD7, SMIM10, SMIM13, SMOX, SMPD1, SMURF1, SNAP29, SNORC, SNX24, SOCS2, SOCS3, SOCS4, SOD3, SORBS1, SOX6, SPATA20, SPATA33, SPATS2L, SPNS1, SPP1, SPSB1, SPTSSB, SQSTM1, SRSF7, ST3GAL1, STAP2, STAT1, STAT4, STEEP1, STIMATE, STK40, STOML1, STX11, STX3, SUCO, SULT1C4, SUSD4, SVIL, SYBU, SYNPO, SYTL2, SYTL5, SYVN1, SZT2, TAC3, TACC2, TAFA5, TAGLN, TAX1BP3, TBC1D10A, TBX22, TBX3, TCIM, TCN1, TEAD1, TEAD4, TENT5A, TESK1, TFF1, TFF2, TFPI2, TGFBI, TGFBR2, TGIF1, TIGD2, TIMP4, TJP1, TM4SF5, TMEM114, TMEM140, TMEM14C, TMEM179B, TMEM54, TMEM87B, TMPPE, TMPRSS7, TMSB4X, TNFAIP2, TNFAIP3, TNFRSF10B, TNFRSF13B, TNFRSF19, TNIP1, TNS1, TNS3, TOM1L2, TOMM40L, TOMM7, TP53INP1, TPM1, TPM2, TPRA1, TRAF3, TRAPPC14, TRIM24, TRIM8, TRMO, TRMT11, TRNP1, TSACC, TSPAN10, TTC39A, TTC39C, TTYH3, TUBA1A, TUBA4A, TXNRD2, UACA, UBAP2L, UBE2L3, UBL3, UBQLN4, UBTD1, UFD1, UQCC5, UQCRQ, USB1, USP40, VAMP5, VAMP8, VAT1, VCL, VEPH1, VIL1, VIRMA, VNN2, VPS13D, VPS26B, VPS4B, WAPL, WBP1L, WBP2, WDR26, WNT11, WSB2, WWC1, WWTR1, YBEY, YIPF5, YPEL5, ZBTB20, ZC3H12A, ZC3H12D, ZDHHC14, ZDHHC5, ZDHHC7, ZEB2, ZFP36L1, ZNF277, ZNF367, ZNF407, ZNF544, ZNF548, ZNF562, ZNF579, ZNF608, ZNF655, ZSWIM8, ZYG11B
Column: Table_1.xls-Diff_Data_Cvs_WT_UP-Unnamed_16

Genes (877): AAGAB, AASDHPPT, AASS, ABCA1, ABCB10, ABCB4, ABHD10, ABHD17B, ACACA, ACAD8, ACAD9, ACAT1, ACAT2, ACLY, ACSF2, ACSL3, ACSM3, ACTR3B, ACVR1B, ADGRD1, ADGRL1, ADGRL2, ADH6, ADISSP, ADK, AGO4, AGPAT5, AGPS, AGT, AGTR1, AGXT2, AHSG, AIMP1, AK2, AKAP7, ALDH4A1, ALKBH5, AMZ2, ANAPC7, ANKRD16, ANO10, ANO7, ANP32E, ANTXR2, ANXA6, AP1G1, AP2M1, AP3S1, AP4S1, AQR, ARF1, ARG1, ARHGAP11A, ARL13B, ARL4D, ARL6IP4, ARMC8, ASB4, ASCC3, ASF1A, ASMTL, ASPNAT, ATAD3B, ATF1, ATG4C, ATL2, ATM, ATP10D, ATP2A2, ATP5MC3, ATP6V0A2, AURKB, BAG4, BANF1, BBLN, BCAP31, BCAT1, BCCIP, BCKDHA, BICD2, BIRC5, BKGD, BORA, BPHL, BRDT, BRIX1, BTAF1, BTBD1, BUB1, BUD23, BZW1, C2orf72, C4BPA, C5orf24, C8orf33, CA2, CA5A, CALM1, CAMK1, CAPN1, CAPRIN1, CARNMT1, CARS2, CAT, CBFB, CBS, CCAR1, CCDC138, CCDC183, CCDC184, CCDC47, CCDC51, CCDC71, CCDC86, CCDC88A, CCNA2, CCNB3, CCNG1, CCR6, CCT2, CCT4, CD276, CD38, CD46, CDC25A, CDC27, CDC42EP5, CDC45, CDC5L, CDC7, CDCA2, CDCA3, CDCA7, CDH17, CDHR3, CDK17, CDK8, CDKN2C, CDKN3, CDO1, CENPA, CENPE, CENPF, CENPK, CENPL, CEP120, CEP20, CEP57, CEP70, CEP76, CEP85, CERS5, CES2, CFAP97, CHD1, CHD9, CHN2, CHRNA5, CHRNB1, CILK1, CKAP5, CKB, CLDN12, CLINT1, CLK3, CLMN, CLSPN, CMSS1, CNNM3, CNOT11, CNOT2, CNOT6, CNPY3, CNTLN, CNTRL, COA4, COCH, COG3, COL9A3, COPS2, COQ5, COQ8A, CORO2A, CPB2, CPE, CPOX, CREB3L2, CRK, CRY2, CS, CSDE1, CSTF2, CTH, CTHRC1, CTSK, CUL5, CWF19L1, CYP4F2, CYP4F3, CYP51A1, CYRIA, D2HGDH, DCAF1, DCAF7, DCK, DCUN1D1, DDC, DDX21, DDX41, DDX5, DDX50, DEF8, DEK, DENND4B, DENND5B, DEPDC1B, DGCR8, DHX33, DHX8, DIAPH1, DIPK1B, DLG1, DLGAP5, DLK1, DMD, DNAJB11, DNAJC13, DNAJC21, DNAL1, DNMBP, DNMT1, DPY19L3, DPY19L4, DPYD, DRC8, DTWD1, DUT, DZIP1, E2F8, ECHDC2, ECHDC3, ECT2, EDARADD, EFNA5, EID1, EIF2AK1, EIF2B3, EIF4E, EIF4EBP2, ELK4, ELOVL6, ELP2, ELP4, EME1, EML4, EML6, ENPP3, EPAS1, EPS15, EPSTI1, ERAL1, ERI2, ERLIN1, ERMARD, ESCO2, ESPL1, ETV1, EXOSC2, EXOSC7, EXOSC9, F11R, F5, FAAP20, FADS1, FAM110A, FAM111A, FAM117B, FAM120A, FAM162A, FAM162B, FAM185A, FAM199X, FAM216A, FAM234B, FAM3C, FAM50B, FAM91A1, FANCD2, FASN, FASTKD3, FBXL4, FBXO4, FCSK, FDPS, FERMT1, FGFR1, FH, FIP1L1, FKBP10, FKBP11, FKTN, FNBP1L, FNDC3A, FOXN4, FPGT, FXN, GABRA4, GALC, GAMT, GAS2, GATM, GCDH, GDF11, GEMIN5, GFI1B, GFM2, GFRA1, GLO1, GLUD2, GLYR1, GNG4, GNS, GOLGA4, GORAB, GPAM, GPC2, GPHN, GPT2, GRHL1, GRK3, GRTP1, GTF2H3, GTF3C2, GTF3C3, GTSE1, GUF1, GULP1, H1-0, H1-10, H2AC16, H2AC6, H2AC8, H2BC11, H2BC12, H2BC5, H3C4, HACL2, HADH, HAL, HDAC8, HDGFL2, HEY1, HLTF, HMGA2, HMGB3, HMGN3, HMGN4, HNMT, HNRNPA0, HNRNPA3, HNRNPU, HOXD8, HSD17B2, HSP90AB1, IDH1, IDI1, IER3IP1, IFIT1, IGSF1, IK, IKBIP, ILF2, ILF3, IMMP1L, IMP3, ING1, ING5, INSIG1, INTS8, IQCE, ITGA6, ITGB3BP, ITIH2, KANK4, KAT2A, KAT8, KCNC1, KCTD3, KDM5B, KIAA0586, KIAA2013, KIF14, KIF15, KIF20B, KIF23, KIF5B, KLF15, KLHDC10, KNG1, KNL1, KPNA1, L2HGDH, LANCL1, LAPTM4B, LARP1, LETM1, LGALS2, LGI3, LGSN, LIG3, LMAN1, LMBR1, LMLN, LMNB1, LOX, LPCAT3, LRCH3, LRP11, LRRC26, LRRC58, LRRC61, LRRC8B, LTN1, LYPLA2, LYSMD2, MACO1, MAD2L2, MAN1A1, MANEA, MAP3K4, MAPK12, MAT2A, MATR3, MBOAT4, MBTD1, MCCC2, MCEE, MCM3AP, MCM9, MCMBP, MDH1, MDN1, MED10, MED28, MEI1, MEN1, MET, METRN, MGAT4A, MGMT, MICOS13, MIMS1, MIPOL1, MKI67, MLEC, MLXIPL, MMAB, MPC1, MRE11, MRFAP1L1, MRPL30, MRPL46, MRPL48, MRPS25, MRPS30, MSANTD4, MSH2, MSMO1, MTARC1, MTM1, MTR, MTREX, MTRR, MTUS1, MUC15, MVK, MYCBP2, MYCN, MYG1, MYH10, NAALAD2, NAE1, NAGS, NAP1L4, NASP, NCAPD2, NCAPH, NCAPH2, NCMAP, NDC80, NDRG2, NEIL3, NEK2, NEK7, NF1, NHLH2, NID1, NKAPD1, NKRF, NLE1, NOL8, NOLC1, NOP16, NPTX2, NR2C2, NR6A1, NRARP, NRF1, NSD2, NT5E, NTF3, NTHL1, NUBPL, NUCB2, NUDT16, NUDT21, NUFIP2, NUP210, NUP35, NUP43, NUP50, NUS1, ODF2, OMA1, OR10AD1, OR3A2, ORC2, ORMDL3, OSGEPL1, P3H3, PABPC1, PAQR3, PAX6, PAXBP1, PBK, PCGF2, PCOLCE, PCSK9, PCTP, PCYOX1L, PDGFRA, PDK1, PDXDC1, PDXP, PEG10, PELI1, PES1, PFKFB4, PGM1, PGP, PHF10, PHF14, PHF6, PHGDH, PI4KB, PIF1, PIK3R1, PIMREG, PIP, PIPOX, PKIA, PLA2G4A, PLA2G7, PLEKHA5, PLEKHA8, PLK1, PLPP7, PLPPR1, PLTP, PMS2, PNCK, POLI, POLR1A, POLR1F, POLR3G, POLR3H, POU2AF3, POU2F1, PPA1, PPIL3, PPIP5K2, PPM1K, PPP1R1C, PPP2R5E, PPP4R3B, PPP6C, PPP6R2, PRCP, PRDX3, PRELID2, PRIM1, PRKACB, PRKAR2B, PRKD1, PRKN, PRLR, PRMT3, PRP4K, PRPF19, PRPF40A, PRR15L, PRTFDC1, PRTG, PSIP1, PSMC2, PSRC1, PTCD3, PTCH2, PTGR3, PTTG2, PXK, PXYLP1, PYGL, PYROXD1, QPCTL, QSER1, QSOX1, QTRT1, RAB11FIP1, RAB23, RABEPK, RABL3, RACGAP1, RAD51AP1, RAD54B, RAPH1, RASEF, RASSF8, RAVER2, RBAK, RBL1, RBM12, RBM14, RBM19, RBM23, RBM25, RBM26, RBM41, RBP1, RCC2, RCHY1, RCN2, RCOR2, RDH10, RDM1, REPS2, RFX7, RFXAP, RHBDD2, RILPL2, RNASE4, RND2, RNF149, ROCK1, RPE, RPL6, RPRD1A, RPS6, RRAD, RRS1, RSRP1, RTKN, RTKN2, RTL6, RTN3, RWDD1, S100A9, S1PR1, SAAL1, SACK1D, SAP30, SARDH, SAT1, SCD5, SCFD2, SDAD1, SDC2, SEMA6B, SEPTIN11, SERPINA1, SERPINA7, SERPINC1, SET, SETD6, SF3A3, SF3B3, SFPQ, SFXN1, SFXN2, SGPL1, SH3PXD2A, SHLD2, SIGMAR1, SIMC1, SIRAL2, SKP2, SLC13A5, SLC16A10, SLC16A3, SLC19A2, SLC25A15, SLC25A37, SLC25A40, SLC26A2, SLC27A1, SLC27A2, SLC29A1, SLC30A7, SLC35A3, SLC35D4, SLC38A10, SLC41A3, SLC4A1AP, SLC4A7, SLCO1B3, SLCO4C1, SLFN12L, SMARCA5, SMARCB1, SMARCE1, SMC3, SMC4, SMCHD1, SMPDL3B, SNAPC5, SNX10, SNX25, SNX5, SOAT1, SPDL1, SPOCK2, SPTY2D1, SQLE, SREBF1, SRPK1, SRSF2, SRSF6, SSR1, SSX2IP, ST3GAL6, ST6GALNAC6, ST7, STC2, STIMATE, STMN3, STON1-GTF2A1L, STX2, STYX, SUCLG1, SUN2, SUPT3H, SYAP1, SYNCRIP, SYTL1, TAF5, TARS3, TBC1D12, TBC1D31, TBC1D8B, TBCE, TBK1, TCAIM, TCEA1, TCEA3, TCEAL8, TCERG1, TCTN3, TDP2, TDRP, TENM2, TEX10, TFDP1, TG, TGFBR3, THRB, TIMM21, TIMMDC1, TIPE1, TJP2, TMEM117, TMEM135, TMEM168, TMEM177, TMEM192, TMEM200A, TMEM243, TMEM263, TMEM268, TMEM97, TMPO, TMT1B, TNFRSF10D, TNFRSF25, TNFSF4, TNIK, TNK2, TOMM70, TOP1, TOP1MT, TOP2A, TRAK2, TRAPPC8, TRIB3, TRIM14, TRMT61B, TRPM6, TSEN15, TSPAN13, TSPAN5, TTL, TUBB, TUSC2, TUT4, TXLNG, TXNDC11, TYW3, U2SURP, UBAC2, UBAP2L, UBE2J1, UBL4A, UCHL5, UFM1, UGT2B4, UNC50, UNG, UPF3A, UQCC1, USP10, USP13, USP48, USP7, UTP15, VAC14, VAMP3, VAMP4, VASH2, VAV3, VPS13B, VPS26A, VPS26B, WDR12, WDR54, WHR1, WIPF1, WWOX, XBP1, XPO1, XRCC5, XYLT2, YARS1, YIF1B, YKT6, ZBTB10, ZC3H14, ZDHHC3, ZFHX4, ZHX2, ZMYND11, ZNF107, ZNF260, ZNF263, ZNF326, ZNF518A, ZNF536, ZNF564, ZNF586, ZNF609, ZNF621, ZNF623, ZNF655, ZNF670, ZNF714, ZNF764, ZNF789, ZWILCH, ZWINT
Column: Table_1.xls-Diff_Data_Cvs_WT_Down-Annotation

Genes (753): AAGAB, AASDHPPT, ABCA1, ABCB4, ABHD10, ABHD17B, ACAD8, ACAD9, ACAT1, ACAT2, ACSF2, ACSM3, ACTR3B, ACVR1B, ADGRD1, ADGRL1, ADGRL2, ADH6, ADISSP, ADK, AGPAT5, AGT, AGTR1, AGXT2, AHSG, AIMP1, AKAP7, ALDH4A1, ANAPC7, ANKRD16, ANO10, ANO7, ANP32A, ANP32E, ANXA6, AP1G1, AP2M1, AP3S1, AP4S1, AQR, ARF1, ARG1, ARHGAP11A, ARL13B, ARL4D, ARL6IP4, ARMC8, ASB4, ASF1A, ASMTL, ASPNAT, ATAD3B, ATF1, ATL2, ATP10D, ATP2A2, ATP5F1E, ATP5MC3, ATP6V0A2, AURKB, BAG4, BANF1, BBLN, BCAT1, BCCIP, BIRC5, BKGD, BMI1, BORA, BPHL, BRDT, BRIX1, BTAF1, BTBD1, BUB1, BZW1, C2orf72, C4BPA, C5orf24, C8orf33, CA2, CA5A, CALM1, CAMK1, CAPN1, CAPRIN1, CARS2, CAT, CBFB, CBS, CCAR1, CCDC138, CCDC183, CCDC184, CCDC47, CCDC51, CCDC71, CCDC86, CCDC88A, CCNG1, CCR6, CCT2, CCT4, CD276, CD38, CD46, CDC27, CDC45, CDC7, CDCA2, CDCA7, CDH17, CDHR3, CDK17, CDK8, CDKN2C, CDKN3, CDO1, CENPA, CENPE, CENPF, CENPK, CENPL, CEP120, CEP170, CEP20, CEP57, CEP70, CEP76, CEP85, CERS5, CES2, CHD1, CHD9, CHORDC1, CHRNA5, CHRNB1, CILK1, CKAP5, CKB, CLDN12, CLINT1, CLK3, CMSS1, CNOT11, CNOT2, CNOT4, CNPY3, CNTLN, CNTRL, COA1, COA4, COCH, COG3, COL9A3, COPS2, COQ5, COQ8A, CORO2A, CPB2, CPE, CPOX, CREB3L2, CRY2, CRYBG1, CS, CSDE1, CSTF2, CTH, CTHRC1, CTSK, CWF19L1, CYP4F3, CYP51A1, CYRIA, D2HGDH, DCAF7, DDC, DDX41, DDX50, DEF8, DEK, DENND4B, DEPDC1B, DGCR8, DHX8, DIAPH1, DIPK1B, DLG1, DLGAP5, DLK1, DMD, DNAAF10, DNAJB11, DNAJC13, DNAJC21, DNAL1, DNMBP, DNMT1, DPY19L4, DPYD, DRC8, DTWD1, DUT, DZIP1, E2F8, ECHDC2, ECHDC3, ECT2, EDARADD, EFNA5, EID1, EIF2AK1, EIF2B3, EIF4EBP2, ELK4, ELOVL6, ELP2, ELP4, EME1, EML4, EML6, ENPP3, EPS15, EPSTI1, ERAL1, ERI2, ERMARD, ESPL1, ETV1, EXOSC2, EXOSC7, EXOSC9, F5, FAAP20, FADS1, FAM110A, FAM111A, FAM117B, FAM120A, FAM162A, FAM162B, FAM185A, FAM216A, FAM234B, FAM3C, FAM50B, FAM91A1, FANCD2, FASN, FASTKD3, FBXL4, FBXO4, FCSK, FERMT1, FGFR1, FH, FIP1L1, FKTN, FNDC3A, FOXN4, FPGT, FXN, GABRA4, GALC, GAMT, GAS2, GATM, GCDH, GEMIN5, GFI1B, GFM2, GFRA1, GIPC2, GLO1, GLYR1, GMPS, GNG4, GNS, GOLGA4, GORAB, GPATCH2, GPC2, GPHN, GPT2, GRHL1, GRTP1, GTF2H3, GTF3C2, GTF3C3, GTSE1, GULP1, H1-0, H1-10, H2AC6, H2BC12, H2BC5, H3C4, HADH, HAL, HDGFL2, HEY1, HLTF, HMGA2, HMGN3, HMGN4, HNMT, HNRNPD, HNRNPU, HOXD8, HSD17B2, HSD17B7, HSP90AB1, IDH1, IDI1, IER3IP1, IFIT1, IGSF1, IKBIP, ILF2, ILF3, IMMP1L, IMP3, ING1, INSIG1, INTS8, IPO11, IQCE, ITGA1, ITGA6, ITGB3BP, ITIH2, ITPRID1, KANK4, KAT8, KCTD3, KDM5B, KIAA0586, KIF14, KIF15, KIF20B, KIF23, KIF4A, KLF15, KLHDC10, KNG1, KNL1, KPNA1, L2HGDH, LANCL1, LAPTM4B, LETM1, LGALS2, LGI3, LGSN, LIG3, LMBR1, LMLN, LOX, LRCH3, LRP11, LRRC26, LRRC28, LRRC61, LRRC8B, LTN1, LYPLA2, LYSMD2, MAD2L2, MAN1A1, MAPK12, MATR3, MBOAT4, MBTD1, MCEE, MCM9, MCMBP, MDH1, MDN1, MED10, MEI1, MEN1, MET, METRN, MGAT4A, MGMT, MICOS13, MIMS1, MIPOL1, MKI67, MLEC, MMAB, MPC1, MRE11, MRFAP1L1, MRPL46, MRPL48, MRPS25, MRPS30, MSANTD4, MSH2, MSMO1, MTA3, MTARC1, MTREX, MTRR, MTUS1, MUC15, MVK, MYCBP2, MYCN, MYG1, MYH10, NAALAD2, NAE1, NAGS, NAP1L4, NASP, NCAPD2, NCAPH, NCAPH2, NCMAP, NDC80, NDRG2, NEIL3, NEK2, NF1, NHLH2, NID1, NKRF, NLE1, NOL8, NOP16, NPTX2, NR6A1, NRARP, NRF1, NSD2, NT5E, NTF3, NTHL1, NUBPL, NUCB2, NUDT16, NUDT21, NUP210, NUP214, NUP35, NUP43, NUS1, ODF2, OMA1, OR10AD1, OR3A2, ORMDL3, OSGEPL1, PABPC1, PAQR3, PAX6, PBK, PCOLCE, PCSK9, PCTP, PCYOX1L, PDGFRA, PDK1, PDXDC1, PEG10, PELI1, PES1, PFKFB4, PGM1, PGP, PHF10, PHF14, PHGDH, PI4KB, PIF1, PIK3R1, PIMREG, PIP, PIPOX, PKIA, PLA2G4A, PLA2G7, PLEKHA5, PLK1, PLPP7, PLPPR1, PLTP, PMS2, POLI, POLR1F, POLR2F, POLR3G, POLR3H, POU2AF3, POU2F1, PPA1, PPIG, PPIL3, PPM1K, PPP1R1C, PPP6C, PPP6R2, PRCP, PRELID2, PRIM1, PRKAR2B, PRKD1, PRKN, PRKX, PRLR, PRMT3, PRP4K, PRPF19, PRR15L, PRTFDC1, PRTG, PSIP1, PSMC2, PSRC1, PTCH2, PTGR3, PTTG2, PXK, PXYLP1, PYROXD1, QPCTL, QSER1, QTRT1, RAB11FIP1, RAB23, RABEPK, RABL3, RACGAP1, RAD51AP1, RAPH1, RASEF, RASSF8, RBL1, RBM12, RBM23, RBM25, RBM41, RBP1, RCC2, RCHY1, RCN2, RCOR2, RDH10, RDH14, REPS2, RFX7, RFXAP, RILPL2, RND2, RNF149, ROCK1, RPE, RPL6, RPRD1A, RPS6, RRAD, RRS1, RSRP1, RTKN, RTKN2, RTL6, RTN3, RWDD1, S100A9, S1PR1, SAAL1, SACK1D, SAP30, SARDH, SAT1, SCD5, SCFD2, SDAD1, SDC2, SEMA6B, SERPINA1, SERPINA7, SERPINC1, SET, SETD6, SFPQ, SFXN1, SFXN2, SH3PXD2A, SH3YL1, SHLD2, SIGMAR1, SIMC1, SIRAL2, SKP2, SLC13A5, SLC16A10, SLC16A3, SLC19A2, SLC25A15, SLC25A37, SLC25A40, SLC26A2, SLC27A1, SLC27A2, SLC29A1, SLC30A7, SLC35A3, SLC35D4, SLC41A3, SLC4A1AP, SLCO1B3, SLCO4C1, SLFN12L, SMARCB1, SMARCE1, SMC4, SMCHD1, SMG1, SMPDL3B, SNAPC5, SNX10, SNX25, SNX5, SOAT1, SPDL1, SPOCK2, SPTY2D1, SPX, SQLE, SREBF1, SRPK1, SRSF2, SRSF6, ST3GAL6, ST6GALNAC3, ST6GALNAC6, ST7, STMN3, STON1-GTF2A1L, STX2, STYX, SUCLG1, SUN2, SUPT3H, SYTL1, TAF1D, TAF5, TARDBP, TARS3, TBC1D12, TBC1D31, TBK1, TCAIM, TCEA1, TCEA3, TCEAL8, TCERG1, TCTN3, TDP2, TENM2, TEX10, TFDP1, TG, TGFBR3, THRB, TIMM21, TIMMDC1, TJP2, TMEM117, TMEM135, TMEM168, TMEM177, TMEM192, TMEM200A, TMEM243, TMEM263, TMEM268, TMT1B, TNFRSF25, TNFSF4, TNIK, TNK2, TOMM70, TOP1MT, TOP2A, TRAK2, TRAPPC8, TRIB3, TRIM14, TRMT61B, TRPM6, TSEN15, TSPAN13, TSPAN5, TTL, TUT4, TXLNG, TYW3, U2SURP, UBAC2, UCHL5, UFM1, UGT2B4, UMAD1, UNC50, UNG, UPF3A, UQCC1, USP10, USP13, USP48, USP7, UTP15, VAC14, VAMP4, VASH2, VAV3, VPS13B, VPS26A, VPS26B, WDR12, WDR54, WIPF1, WWOX, XBP1, XPO1, XRCC5, XYLT2, YARS1, YIF1B, YKT6, ZBTB10, ZC3H14, ZDHHC3, ZFHX4, ZHX2, ZNF107, ZNF260, ZNF263, ZNF536, ZNF564, ZNF586, ZNF609, ZNF621, ZNF623, ZNF764, ZNF789, ZWILCH, ZWINT
Column: Table_1.xls-Diff_Data_Cvs_WT_Down-Unnamed_16

Paper: PMC9755837
